Paper: PMC10025334
Source: Rummagene, which extracts columns of genes from supplementary tables. Genes are given as human symbols even where the study used another organism, and not in the table's order.

Column: Table_1.xlsx-Table_S1-Supplementary_Table_1_Gene_expression_in_COAD_FPKM
Caption: and combined into another matrix, respectively. The expression matrix of COAD was stored in **Table S1**  Click here for additional data file
Genes (237): SDHA MDH2 UQCRFS1 PDC ACSL3 CD86 ALDH1L1 ACADL ALDH3A2 CD274 NDUFA3 GCDH OXCT1 BPGM ECI1 TNFRSF18 ALDH16A1 IL6R NDUFB7 ADH1A TNFRSF13C CPT1A IDH1 RAET1E ACSL4 PPAT NDUFB3 GAPDHS DLAT CD244 SDHB ACLY ALDH1L2 LHPP NDUFS6 NDUFA12 ADPGK COX11 NDUFA1 TNFSF13 ACADSB CYP4A22 TNFRSF25 ADH1C COX17 HADH POR VSIR HAVCR2 NDUFA6 AKR1A1 TNFSF9 PDHX ALDH1A2 NDUFB2 KDR MDH1 ACADM TGFBR1 PDHB ACSL6 CYP2U1 NDUFS4 ACSL5 IDH3A NDUFA5 TGFB1 TNFRSF14 ALDH3B1 NDUFA10 COXFA4 IDO1 CD40LG ALDH2 OXCT2 IL2RA ALDH8A1 PVR NDUFV1 CD70 CXCR4 NDUFS7 TNFSF15 ENTPD1 PPARA ACAA2 ACSL1 DLD PFKP ALDH5A1 ATP4B TNFRSF8 HADHA PC GPI HADHB ALDH1A3 NT5E ICOS NDUFV2 NDUFB11 ACAT1 PPA2 PFKFB4 NCAM1 NDUFA9 CD28 PPAN-P2RY11 CS PPARGC1B KLRC1 TNFSF4 ALDH3A1 CD27 PAAF1 TNFRSF4 PPARGC1A COX5B PPAN NDUFA11 MICB TNFSF13B NDUFB5 TNFSF14 CCR7 CD276 ALDH3B2 ACADS CD96 ADH6 PDCD1LG2 ACSBG1 NDUFB8 CD80 GAPDH ADH1B ACSBG2 COX7C NDUFB6 LTA NDUFA8 NDUFS1 SDHD PFKFB2 PDCD1 CCR8 COX10 STING1 COX7B ALDH18A1 ACADVL TIGIT NDUFS5 ACOX2 ALDH6A1 TMIGD2 PPARD MINPP1 GALM NDUFB4 TNFRSF9 ATP12A CCR4 ECI2 NDUFA2 PPA1 PFKL ICOSLG CPT2 CYC1 SELL HMGCL CPT1B TNFRSF13B AHR ACOX3 NDUFB1 ALDH9A1 NDUFC1 NECTIN2 NDUFB9 IDH3G ECHS1 CYP4A11 OGDH SDHAF2 NDUFS2 ACOX1 SDHAF1 NDUFA13 CD4 NDUFAB1 ALDH1A1 ADORA2A ALDH1B1 CTLA4 IL6 ADH4 NDUFS8 ACO2 KLRK1 GCK NDUFS3 MDH1B CPT1C NDUFV3 ACAT2 CSF1R LAG3 LGALS9 PFKFB1 NDUFA7 COX6C NDUFB10 PFKM ACO1 CD48 DLST NDUFC2 ACAA1 BTLA COX15 ALDH4A1 COX5A HHLA2 PGM2 PFKFB3 SDHC ALDH7A1 PPARG PKLR ATP4A IDH3B CD40 CXCL12 IL10RB EHHADH

Column: Table_1.xlsx-Table_S1-Unnamed_1
Caption: and combined into another matrix, respectively. The expression matrix of COAD was stored in **Table S1**  Click here for additional data file
Genes (238): NDUFB9 NDUFA7 COX15 CD70 PDHX NDUFA5 ACAT1 NDUFS7 NDUFV3 ADPGK CD274 HADHB ALDH1B1 COXFA4 CD48 SDHAF1 ACADL ACADVL GPI ECHS1 ATP4B CD28 ACSL3 HADHA ALDH18A1 HAVCR2 TNFRSF8 PPAT NDUFA9 NDUFA3 ICOSLG ACLY NDUFAB1 ADH4 PPARGC1B ALDH1A1 HHLA2 PFKP ALDH16A1 NDUFC2 TMIGD2 RAET1E PPAN NDUFV1 CPT1B ACSL1 PDC NECTIN2 GAPDHS PGM2 HMGCL KLRC1 ACOX3 NDUFS2 ECI1 IDH3B PFKFB1 ADORA2A NDUFB7 TNFRSF14 NDUFA13 NT5E PAAF1 CYP4A11 GALM TGFBR1 FCGR3A ALDH3A2 ACAT2 NDUFB11 PPARG CCR7 NDUFS4 ACSL6 LGALS9 IL6R NDUFA10 SDHA VSIR COX17 NDUFB4 TIGIT MDH1B NDUFB10 ATP12A CPT2 PPARGC1A PDCD1 IDH3A CXCR4 MINPP1 IDH3G ECI2 NDUFB6 AKR1A1 SDHB NDUFC1 NDUFS5 GAPDH IDO1 SDHC ACSBG2 PPARD ACADSB NDUFB1 CCR8 NDUFS6 CXCL12 CYC1 ALDH1L2 ENTPD1 IL2RA IL10RB ADH1A ACAA1 ALDH4A1 NDUFB5 ALDH3A1 TNFRSF9 CD40LG ACSL4 DLAT DLD NDUFB3 TNFRSF25 ALDH1L1 LAG3 ADH6 GCDH NDUFA6 TNFSF15 PDCD1LG2 ALDH6A1 CPT1C CPT1A CS ATP4A CD86 ACADM ACSBG1 PPA1 ALDH8A1 TNFRSF13B NCAM1 BPGM TNFRSF4 LTA MDH2 NDUFS3 NDUFA8 KDR PC ACSL5 MICB IL6 DLST CD96 ALDH9A1 ALDH7A1 ADH1C COX11 PFKFB3 ACOX1 GCK NDUFS1 SDHD PFKL CD27 LHPP ACO1 PPAN-P2RY11 NDUFA11 TNFSF13B CYP2U1 CTLA4 OXCT1 HADH TNFRSF13C CD40 CYP4A22 STING1 COX5A ALDH2 COX7C TGFB1 ALDH3B1 ACOX2 EHHADH COX7B NDUFA2 PVR ALDH5A1 PFKFB4 PPA2 TNFSF14 SELL POR ADH1B CSF1R TNFSF13 KLRK1 PFKFB2 COX10 IDH1 CD4 ALDH1A2 CD80 SDHAF2 PFKM MDH1 NDUFB2 UQCRFS1 TNFSF9 TNFRSF18 CCR4 ACAA2 NDUFV2 PPARA NDUFB8 COX6C NDUFA12 TNFSF4 ICOS COX5B AHR PKLR ALDH1A3 BTLA OGDH NDUFS8 ACO2 NDUFA1 ACADS PDHB OXCT2 ALDH3B2 CD244 CD276

Column: Table_1.xlsx-Table_S4-Unnamed_1; Table_1.xlsx-Table_S6-Supplementary_Table_6_The_correlation_between_SDHs_and_MMGs_in_COAD; Table_1.xlsx-Table_S6-Unnamed_8
Caption: and combined into another matrix, respectively. The expression matrix of COAD was stored in **Table S1**  Click here for additional data file
Genes (168): NDUFA7 ADH1A ACSL1 COX5A NDUFV1 ALDH6A1 NDUFV3 ACADSB NDUFB6 ALDH1A1 ALDH16A1 NDUFA5 CS NDUFA12 NDUFA2 IDH3B ECI2 NDUFA8 COXFA4 NDUFS8 LHPP ALDH3B2 ALDH9A1 PPAN ACOX3 ACAT1 CPT1B COX11 CYP2U1 NDUFS6 ACSL6 NDUFB9 PPAN-P2RY11 PGM2 NDUFB1 ALDH3B1 NDUFA13 HADHA NDUFB5 GCK NDUFA11 ATP4B CYP4A22 ACLY NDUFB4 COX7B ACSL4 NDUFA10 DLAT NDUFS1 CPT1A ATP12A ALDH1B1 NDUFB7 ALDH1L2 NDUFC1 NDUFB3 ALDH2 CYC1 ALDH5A1 SDHA ALDH1A3 PAAF1 COX5B ACSL5 ACAT2 PDHX NDUFS2 ACSL3 AKR1A1 CPT2 NDUFA1 UQCRFS1 ACOX2 PPA2 PPARD MDH2 ALDH4A1 PFKFB4 GAPDH BPGM NDUFS5 OGDH NDUFB11 NDUFV2 OXCT2 ALDH18A1 MDH1 NDUFC2 ATP4A ALDH3A1 PFKM NDUFB10 NDUFA6 OXCT1 AHR EHHADH ADH1C ALDH3A2 ACO2 NDUFAB1 ACOX1 COX17 ALDH1L1 GPI PPAT ACADM NDUFS7 PFKFB1 ACSBG2 PFKL HMGCL MDH1B ALDH7A1 NDUFS3 IDH1 HADHB CPT1C ADH6 ACO1 PPARGC1B NDUFB2 ACSBG1 ADH4 COX7C ECHS1 NDUFA9 ACADS ACADVL PFKFB3 ALDH1A2 POR GAPDHS ACAA1 CYP4A11 DLST PFKP IDH3G ECI1 PPARGC1A SDHB GCDH PDC PDHB IDH3A MINPP1 NDUFS4 PPA1 PFKFB2 NDUFB8 ADPGK COX15 SDHC ACADL ADH1B PKLR PC HADH PPARG ACAA2 DLD NDUFA3 COX10 ALDH8A1 COX6C PPARA GALM SDHD

Column: Table_1.xlsx-Table_S4-Unnamed_2
Caption: and combined into another matrix, respectively. The expression matrix of COAD was stored in **Table S1**  Click here for additional data file
Genes (1475): SEPTIN9 IMMT APAF1 PGK1 MRPL50 EIF5B PLA2G7 TYRP1 NOX5 ELAVL1 DKC1 RUVBL1 MLLT3 VDAC1 CITED2 TXNIP CA9 TLR3 KITLG SOX2 NRF1 RAPGEF3 HSP90AB1 RPL19 ARRB1 ID2 AFF4 ERI3 STRBP TP73 KLF6 CTNND2 RELA DKK2 CREB3L1 PFN1 IGFBP3 TUFT1 FBXO11 ADAM10 EGFR TIA1 ACAT1 SENP1 GPI GPER1 CTNND1 OSMR PIM1 RAD52 WT1 AXL ACE2 PIEZO1 MOV10 EPAS1 HSPA9 HMGCR VLDLR SCG2 CYP7A1 PFKFB3 FSTL1 KCNC4 CXCL14 NACC1 HJURP ELK3 TPI1 CCR1 JAG2 RAB25 SLC3A2 KLHL8 PLCB2 SMURF2 LAMP2 TIMP1 MMP1 RARB NES FTL COXFA4L2 SDHAF1 SLC16A4 TFEB SULF1 MATR3 ADGRL4 ASPH HSPH1 B2M BCL2L1 TEAD4 IL11 PDK4 IHH ROBO4 BSG TFF1 HNRNPA3 CHEK1 AK4 UGDH YY1 JMY FOXA1 SLC8A1 SKP1 BICD2 ALYREF USP28 P2RX7 HDAC2 BRCA1 TGFB1 PLK3 CA10 DKK1 SENP3 AGT LONP1 RBBP5 CLDN1 P4HTM RND3 ADCYAP1 SERPINB3 NOS2 SERPINF1 NFKB1 MAOA SHC3 LRP1 NEDD8 NCOA3 CAND1 PER2 UBE2L3 APEX1 CD34 PIK3CA SLC7A11 STK11 AKT1 STUB1 PPP3CA FHL2 TYMP EPB41L1 TWIST2 PSMC1 CPEB2 FOXA2 CITED4 TRAP1 HADHA DNAI1 EDC4 CD24 ABCA1 PTGER4 KLK11 OPRK1 NONO CXCR6 MCTS1 AGPAT2 STRAP FTCD EPHX1 CX3CR1 TSPYL1 IL37 PIN1 FKBP4 MED26 CXCL8 CHD4 SIM2 RBM14 ACSL3 KDM4B FKBP8 FAT1 BRD4 PRDX1 OS9 TUG1 NFKBIA LMNA WWOX SPECC1L E2F2 SAMD9L GLIS1 ADORA2A TWIST1 XCL1 VASP PSMB6 ZEB1 MARCKSL1 PRP4K ELK1 ERCC1 NR0B2 ITGAV TREM1 CD40 NPM1 THPO CDK6 TSLP PGD SOCS6 RBBP4 CTBP1 EPHA3 MED1 DDIT4 SF3A3 PEG3 SDC3 MED16 RAC1 TERT NMBR SIRT6 UBE2F TRIM21 PPIAL4E CASP9 ATP13A2 TK1 HMGA2 CLU TSGA10 TIMP2 IDH2 PRKCD VEGFD CCR2 IGF1 PBRM1 MYH9 PTPN11 ADM ATM STEAP4 SNAI1 NOP2 AJUBA MUC1 ASCL2 ALKBH5 TP53 PLAUR MYD88 PTPN1 FBL RARA CTR9 ERCC6 CCT2 GLUL KL CASP3 PTBP3 HNRNPD SIRT1 BIRC5 PTK6 CBL CHCHD4 TMSB4X AATF CXCL12 CYP3A7 FURIN NKX3-1 CALR KLF2 USP9X PRKCA MT3 TAGLN SLC39A14 NR4A1 SPARC SEPTIN5 COX4I2 CLTC SLC25A5 SQSTM1 GABARAP SORL1 MMP15 ENO1 SDHB GJA1 IL17RC ST14 USP7 HSPG2 DDAH1 CHAF1A APC STAU1 TOP1 CIRBP PSMD14 UQCRB CCNT1 MCM2 EZR CLDN6 MUL1 PLOD2 NDRG1 TGFB3 NFAT5 SPOP SDHD ELOC IRF1 TAFAZZIN BCO1 NGF MCM3 H3-4 MAP1LC3A MMP13 RPSA TNFAIP8 UBC MGMT ID1 NECAB2 EIF6 ADM2 TNFSF12 TIGAR RRM2 HECTD1 CMKLR1 SMURF1 CAPN2 SHMT2 SLCO1B3 DNMT3B REST TXN ACO2 UCHL1 NOD2 CBX4 PCSK7 PIGS FHL3 NAP1L4 BHLHE41 EML4 HMGB1 RNF5 TRIM28 LRG1 DAXX EPOR CCNE1 EBNA1BP2 GLI2 LOXL1 HOXA10 LCN2 FERMT2 CREB1 FH ANXA8 PDK1 CEMP1 PCSK9 DEK CCT3 VHLL ECE1 NOS3 MTA2 PSMB1 YWHAZ PROM1 SP1 MRPL58 S1PR3 SLC29A1 ZFP36 SERTAD1 EZH2 CDK4 NPAS2 ANGPTL4 NPAS1 PYCARD BRMS1 LASP1 VDR PTPN6 FLT1 ANG GSN PADI4 MLXIPL POLR2A EAF2 BHLHE40 NSD2 MARCHF7 MAP3K7 MYC SERPINA1 SLC22A2 SETD5 TUBA1A SF3B4 PRDX3 COL11A1 GRM4 FHL1 PTX3 VEGFA ESR1 RACGAP1 CLDN4 BACH2 TFE3 EDN2 C2CD2L VTCN1 HUWE1 SMARCA5 ARSB HAMP BCR MCM7 IL7 NR2E1 PSMD10 BRAF CCN2 ROCK2 SMAD4 SATB1 SOCS3 ARG2 EPCAM NR5A2 NOX1 RPS6 KDM3A IL32 ETV4 BAD SOD3 PTPN2 HDAC3 LDHA GAA IL34 DCAF13 NFE2L2 PRKAA1 DDX3X NEU1 CSNK1D HMOX1 NOTCH4 PTAFR FGFR3 ENG TP53INP1 ERBB4 PDK3 MRPL40 IGFBP1 PGAM1 RORC ELOB HSPB1 CEMIP STIM1 TRPV1 CREBRF PPIB PRPF19 GAPDH SYK ASH2L SLC31A1 CXCR1 HIF3A PCBP2 CCR6 GLDC DNAJA2 CARM1 NCOA2 FOXC1 WNT10B TMEM126B BECN1 HERC1 MRPL49 EIF4G1 IL6ST GSTT1 PPARGC1A STAT1 NCR1 ETV3 PLCE1 COX4I1 CDH5 TIPARP ITGA5 TRPM7 HELLS SLC7A5 HSPA1B PDGFC TRPC1 DAPK1 RNF138 NANOG PSMD4 PAK4 BRCA2 CDX2 TLR2 HSPA2 HSF2 SPRY2 ADAM17 NUDT1 MED23 ESRRA UBR5 CDC6 SLC2A2 GUCY1B1 EIF5A SERPINE1 MCAM OSM NFYB IDH3A SATB2 PECAM1 PCK2 BCL2 PTGIS IL19 ANGPT2 FLT4 TRAF6 PXN SEMA4A SENP8 KDM1A PHLPP1 PDGFD SLC39A8 SDHC HTRA2 FOXK1 GAK MZF1 TNFRSF12A NFIA FTMT FZD7 SLC9A1 NTSR1 IL22 SERPINB5 SRC MMP3 ALB ITGB1 ATG4B PFKFB4 ITGB3BP EIF4G2 FBXL5 SLC25A1 RNASET2 AIFM3 TIMP3 MYO1B P2RY2 MARK4 PPP4R3A HES1 SDHA CHCHD2 BCLAF1 KAT2B CYP19A1 XIAP YTHDF1 TCF4 H2AC4 SRRM2 BACE1 ATAD1 TGM2 PSMB5 NPAS3 RORA GLI1 TACR1 CSF1 LYPD3 SOX12 CXCR4 CENPU SART3 LRPPRC TRIM44 CLEC7A SNIP1 RPTOR ING4 USP19 PROX1 EGLN2 LETM1 OCLN SMCHD1 SOD2 KLF5 IL33 NODAL SLC16A1 CD226 ZFP91 IL10 MIF ROCK1 EIF2S1 ASGR1 UBE2O SNRPD1 HSPA5 RPL27 KDM4A ABCB1 SOCS1 IL27 SLC51A CUL2 JAK2 BAX EGFL7 USP20 AHCYL1 GSTP1 AIFM1 ABCE1 SRPRB GATA6 CDK9 AQP1 SPP1 BNIP3 SON GLS BBC3 SPHK1 CDCP1 JAG1 AKT3 SLC11A2 LY6E STING1 RUNX2 YBX1 TYMS IDH1 HAVCR2 MAPK9 LPP TGFB2 TMEM207 ABCC1 WWTR1 BTRC TRIM37 ABCG2 MAT2A DHX32 MICA NTN1 ESM1 TRPC5 CCL2 HDAC1 ASIC1 RPL18 MB STC1 NLRP3 FBLN5 ITGB3 P4HA1 NHERF1 PTPA RPS3 MUC4 ATF4 EEF2 LEP PPID WDR5 ILK F12 RAB17 CCN4 MET FILIP1L VIM FNDC3B CUL3 HNRNPUL1 LOXL2 FOXP3 MMP2 UQCC3 COL9A1 PUF60 CDKN1A NDRG3 DUSP2 RAB11FIP2 APOBEC3G PTP4A3 PTEN FASN CYBB AKAP8 POLR2H FOXO4 BSCL2 RHOA OXCT1 NSD3 WSB1 HAS2 MAP2 DHX15 TFF3 PTGER2 PPARA SIN3A PRNP ERLEC1 NOTCH1 SCN5A RLIM RFX5 DDR2 LIMD1 CNTN1 GABBR1 HNRNPAB NFATC2 EYA1 HNF1B ART1 DUOX2 GRPR MCL1 NOX4 AGL SRGN IFNA1 RPS4Y1 YAP1 ZC3H12A STRN3 RDH12 POLDIP2 TM4SF1 MIIP TUBG1 ALOX15 SHH CXCL16 RBM4 NGFR PES1 DMBT1 MFF PLAU RAB11FIP4 TET1 MTDH TRPA1 NPR1 DNM2 PIAS3 CDK7 ERBB3 ATG9A GPLD1 PTBP1 VCAM1 TSC1 AGGF1 NR3C1 ZAP70 RPS7 CD74 NT5E POU5F1 PPP3R1 PPFIA4 HSPA8 CCL5 TSC22D3 ANXA3 GUCY1A1 EPPK1 CA3 NRP1 CD36 CYP1A1 GAS6 MAP2K1 TARBP2 RAB5A RPL9 HBEGF CFLAR FN1 PTPN3 PSMA7 ELAVL2 SIX4 ATP5PD SFPQ CDK5 CEBPD KAT5 RAP1B ACO1 ADRB2 PTGES3 FBXO22 MDM2 SCD SLC2A12 DOCK2 ABCC4 CCL4 CRHR1 CCND2 DDIT3 CCDC88A KLF4 HILPDA IGF1R RPL4 GEMIN5 RUNX1 ITGA4 DGKA VBP1 HAX1 GSTM1 CSRP2 PPARG PCGF2 ERBB2 NAMPT CEACAM5 PRPF6 APLNR PDCD10 BDH1 ANXA1 SLC2A1 PRKG1 UBE2E3 ATR MAPT NT5DC2 TRPM8 TPT1 EIF3E NRAS NR2C2 AQP4 TFPI GSK3A NDRG2 MMP14 OTUD7B AHR PARP1 LPAR2 ZNF217 PAX5 RER1 NAXE KCNMB1 BID TPM3 ITGB5 NEDD9 BDNF EP300 CHGA RBPJ GPAT3 TFAM MYCN IL1B TCF7L2 SRSF3 CYBA S1PR2 SNRPD3 TGFBR1 PSMC3 RECK BCL6 CD274 PF4V1 F3 SESN2 ASS1 PBK GRN SLC19A3 CCR7 TNFSF11 COL1A1 SLC2A3 SLC38A2 TK2 PSMA5 S100A8 SP3 HDGF IL4 CEBPA E2F1 INSIG2 NEK1 TNFRSF11A RPL27A PRKACA HK2 CXCL6 ESRRG MRPS7 CNPY2 SREBF1 ESR2 TFAP2A ADORA1 IFNG ATMIN HRAS FGF11 QSOX1 MAPK1 HSPA1L CHRNA5 PGGT1B OPRM1 SUMO2 RTF1 RPL3 HP NEK8 WNT1 EMP2 ARRB2 MAP3K5 MUC5AC PRKAR2B CDH3 NR4A3 SDC4 CD82 TAC1 PLAT PLEK FADD VHL PDHA1 HSP90AA1 SRSF1 IL15 TMEM208 HIF1A AK6 DAAM1 TRIM4 MMP17 H2BC3 OGN RBX1 PINK1 NGB KLF8 FOXO3 PRKCE TERF2IP SIRT2 GAR1 VSIR KRAS UBA2 FSD1 TRIM7 GDF15 GSK3B SNRNP200 HDAC4 DNASE1 NF1 ENTPD1 LOX ATG16L1 SLC51B CAPN15 VEGFC NEDD4L SOX4 SIK2 DIO3 MAP1LC3B CDK8 OTUD6B BNIP3L THBS1 FGF2 ILF3 KDM4C IL17A YTHDF2 P4HB STOML2 LDLR CTHRC1 KDM5A RUNX3 METTL13 STAT3 CDK2 ST6GAL1 KPNA2 PMAIP1 RABEP1 CLOCK IL4R ARTN TFRC SEMA4D MAOB OGT HIPK2 PAF1 GPR55 PPIA FABP5 CCND1 ISG15 LEPR SETD2 EIF4E MAPK8 JUN RPL13 RIOX2 AGR2 EGLN1 CDK1 DARS1 CIZ1 DGKZ MT-ATP6 MAP4 EIF4EBP1 SNU13 YWHAQ H4C1 ACKR3 SPI1 JUNB UBXN7 CA12 FBP1 TRIM56 RWDD3 ULK1 HGF CXCL2 ZNF384 ZC3H18 PSTPIP1 BCL2L11 ITGA6 FGFR1 PLD2 PRKD1 GATA3 PIK3CG HSF4 GSTA3 DNM1L TP53I3 BMP4 MDM4 FOXO1 FPR1 DAB2IP LAMTOR5 SOX9 LPL SIX2 PRKDC HOXA9 PTPMT1 CCL19 ALDH1A1 NT5C2 FOLR1 EPO NPEPPS PSMD11 TOMM40 FLCN LZTS3 GAST EHMT1 XBP1 ANXA2 AKAP12 GH1 KCNK2 PRKAA2 UCP2 TXNDC5 CYP3A4 TMPRSS6 ITGB6 GLRX MTA1 PPP1CB NAA10 UBE2C BMI1 DPP4 IRAK4 NEIL2 ERH PTK2 HDAC6 TRPC6 IRS1 MKRN1 KEAP1 PSMC5 VASH1 EGLN3 BPIFB4 SORBS3 GATA1 PLXNB1 ANGPT4 SIRT3 YTHDC2 CDKN1B HIF1AN ZFP42 F7 FBXO10 SST XRCC6 COPS7A KRT17 CD19 KPNB1 EDNRB UNC5B CUL1 ECM1 PLK1 HBB ATP7A RB1 CRIP2 XDH PGF TM9SF4 PELP1 ADORA2B LATS2 KCNJ11 AQP3 KPNA1 SLIT2 SIAH1 PTHLH UBL4A LEF1 PSMA4 TUBB3 LIF ARNT SACK1A GAB2 RPS6KA5 SNAI2 ATP1B2 STIP1 RASSF1 SLC34A2 EHMT2 TSC2 TLR8 OGG1 CTBP2 AMFR AR ATP6V0D2 GINS4 PRKN LAPTM4B CMA1 VIP OSGIN1 PSMD3 TCP1 NQO1 TEK ARHGAP25 ST6GALNAC1 FTH1 ALKBH1 CAMP HSPA1A FSCN1 PRMT1 KCNN4 JMJD6 HNRNPA1 CCT4 ISCU IFNB1 TLR4 AGER SELENBP1 NBN BDH2 ATRIP MMP9 GPX7 PITX1 CCAR2 RACK1 ILF2 IGFBP2 PDGFRB ZYX DNAJB1 ZBTB33 HEXIM1 RAD51 NUMB OTUB1 LGALS3 DCAF8 UBR4 CFL2 RANGAP1 FBXO8 COMMD1 DPYD GUCY1A2 PSMA6 EGR1 KDR SART1 CYP2E1 CAV1 EDN1 NOTCH3 SOD1 PAG1 CD44 RICTOR RANBP6 NCOA1 ZNF641 SLC6A3 HDAC7 WTIP EGF POLR1C ETS1 ECRG4 RASSF8 PRMT5 METTL3 TNC TNFRSF14 CDK13 DLL4 CKMT1A MRPL37 MED14 PEPD SETD7 ELF4 SMAD3 TNFRSF11B HSPA4 SUCNR1 NNT HSCB MST1R NUDT21 PRKCB APLN TRIP6 SEPTIN4 MMP12 CASR CTSB CTNNB1 ZMYND8 HPGD TIAL1 MSH3 GPD1L CDH1 MEN1 IL6 DYRK2 C19orf33 UPK1A ATG2A CRP ARID1A SUMO1 FOXM1 TRIP11 INS RCAN1 TET2 SIAH2 NEDD4 BCL9 CCL28 ATXN3 ACACA MXD1 NUDT9 COTL1 PPP1R13L MCM5 SDCBP UBE2M MAPK3 S100A4 CYP1A2 KDM6B CTF1 TKTL1 ADAM12 CARD14 CLK1 BTG3 ARHGEF7 DNAJA1 VCP UBE2S CYGB AQP5 PRMT9 VWF CCR5 PML KAT2A PSAP PLD1 MKI67 CDKN1C MTOR MARK2 BMP6 PKM CCT5 CEBPB AURKA NOS1 ALDOA DLK1 MEF2D CDKN2A IGF2 PRKAB1 METTL14 COL15A1 CDH2 ADAR RPS6KB1 PTGS2 NR1I2 TNFSF13B BAG3 DPYSL3 MAD1L1 ATG14 CGA HNRNPA2B1 ILKAP ERO1A FBXW7 SERPINA3 MCU PARK7 PDGFB CFL1 APOBEC3A S100A9 SIRT7 KDM8 PAK1 ROBO1 TNF PCK1 ERN1 IL1R1 SEMA4B SMARCA1 STAT6 CAB39 DHRS2 TUBB PIM2 CDC45 MMP10 TRIP12 SMARCA4 CREBBP S100A2 YBX3 CCL20 MXI1 KLHL20 POSTN LGALS1 ACVR1B NDUFA13 NOL3 KIT SFTPD H2AX PDCD4 COPS8

Column: Table_1.xlsx-Table_S5-Supplementary_Table_5_The_network_for_8_DEGs_intersected; Table_1.xlsx-Table_S5-Unnamed_1
Caption: and combined into another matrix, respectively. The expression matrix of COAD was stored in **Table S1**  Click here for additional data file
Genes (8): SDHD HADHA SDHB SDHA PPARA PFKFB4 SDHC ACAT1

Column: Table_1.xlsx-Table_S7-Supplementary_Table_7_The_network_for_41_genes_based_on_SDHs_and_MMGs_with_the_highest_correlation; Table_1.xlsx-Table_S7-Unnamed_1
Caption: and combined into another matrix, respectively. The expression matrix of COAD was stored in **Table S1**  Click here for additional data file
Genes (41): NDUFV1 COX5A PGM2 ALDH6A1 PPAT SDHD GAPDH ACADS CYC1 NDUFS5 SDHA OXCT1 AKR1A1 NDUFA12 NDUFB9 NDUFB7 ACADM NDUFS8 ECI1 NDUFA5 LHPP NDUFB10 CPT2 IDH3B SDHC PPARGC1B AHR HADH NDUFB6 NDUFS6 NDUFA8 COX6C SDHB UQCRFS1 NDUFB4 DLD POR NDUFA13 NDUFS7 ALDH3A2 BPGM

Column: Table_1.xlsx-Table_S11-Supplementary_Table_11_The_correlation_between_SDHs_and_immunostimulatory_genes; Table_1.xlsx-Table_S11-Unnamed_7
Caption: and combined into another matrix, respectively. The expression matrix of COAD was stored in **Table S1**  Click here for additional data file
Genes (42): PVR TNFRSF8 CD27 IL6 TNFRSF14 IL2RA TNFRSF13C CD40 TNFSF15 KLRK1 CD40LG VSIR NT5E TNFSF14 TNFRSF25 KLRC1 ICOSLG TNFSF13 CD80 LTA CD28 TNFRSF18 TNFSF9 ICOS MICB HHLA2 ENTPD1 IL6R CXCL12 TNFRSF13B TNFRSF9 TNFSF4 TNFSF13B CD276 RAET1E CD86 CD70 CXCR4 TMIGD2 CD48 STING1 TNFRSF4

Column: Table_1.xlsx-Table_S12-Supplementary_Table_12_The_correlation_between_SDHs_and_MHC_molecules; Table_1.xlsx-Table_S12-Unnamed_7
Caption: and combined into another matrix, respectively. The expression matrix of COAD was stored in **Table S1**  Click here for additional data file
Genes (19): HLA-DMA HLA-E HLA-A HLA-DQA2 HLA-DOA HLA-DQB1 HLA-DPA1 TAP1 HLA-F HLA-DRA HLA-B TAP2 HLA-G HLA-DPB1 HLA-DQA1 TAPBP HLA-DRB1 B2M HLA-C

Column: Table_1.xlsx-Table_S13-Supplementary_Table_11_The_correlation_between_SDHs_and_immunosuppressive_genes; Table_1.xlsx-Table_S13-Unnamed_7
Caption: and combined into another matrix, respectively. The expression matrix of COAD was stored in **Table S1**  Click here for additional data file
Genes (18): KDR CD96 TGFBR1 CD244 LAG3 ADORA2A LGALS9 BTLA NECTIN2 HAVCR2 TGFB1 IL10RB CTLA4 TIGIT CD274 PDCD1 CSF1R PDCD1LG2
